Paper: PMC9981804
Gene lists read by software from the paper's tables and supplementary files (Rummagene). Names were converted to human gene symbols, whatever the organism studied; row order is not kept.

Column: DataSheet_1.docx-1-
Caption: diabetes, his younger brother is healthy, and his mother died from pancreatic cancer. ( **Supplemental Figure 1**)  Click here for additional data file
Genes (5): IL17A IL1B IFNA1 IL17F IL22

Column: DataSheet_1.docx-2-Gene
Caption: diabetes, his younger brother is healthy, and his mother died from pancreatic cancer. ( **Supplemental Figure 1**)  Click here for additional data file
Genes (11): PHC3 PPIB TXNDC5 CNTNAP2 TMEM114 SLITRK6 RHOV ZNF7 CNOT6 ZNF705A B3GAT1
